Gene lists read by software from the paper's tables and supplementary files (Rummagene). Names were converted to human gene symbols, whatever the organism studied; row order is not kept.

Genes (500): WIPI2 OTULIN RCCD1 PELI2 KDM2A BIRC5 REV3L CLEC2B GALK2 EDEM1 PACRGL ARHGAP17 AKT3 ZNF581 SS18L1 HGS ACP5 PNMA5 USP49 ZDHHC9 KIF18A SPTBN4 LRP2 EYS DRC11 BOLA1 SLC23A2 STARD3NL IFT38 HSD17B2 ZFP64 VPS13C WARS1 SIGIRR RASEF TRIP4 PGRMC1 REXO2 NIM1K RIBC2 STAG2 HDX TCERG1 CHGB LYST CCDC124 KCNJ3 PNCK B3GALT9 CLCN7 ACY3 NISCH FAM174C ENPP6 DNAJC12 IFT81 NPL GSTO1 TNKS RTN4R IYD ACADVL TPST2 CBLC RASGRF2 ITPKB SLC16A7 SURF6 SIRPA GRIN1 DDX24 COL6A2 RAB27A HLX MTRR EXOC1 FLACC1 GPA33 DPP3 LY6K LAMB2 PLA2G4C CCDC6 TFPI TPM4 SEMA4G ERF PTGDR2 C3 ENPP2 NANOS1 CCN2 TBCK ACAD10 DNM1 MGME1 GNB5 FBN1 BCL11B HAS1 POFUT1 FKRP SERF2 GNA14 RABL3 PATZ1 UQCC5 ERAP1 POLR3A FERRY3 ELFN2 KPNA4 ALPK1 GRID1 UQCC2 PITHD1 DDX21 CA4 TWF2 CDK10 TOB1 TNXB PCDH1 ACVR1B SLC19A2 ESCO2 GOLM2 PRKD2 PDZD8 PDK1 SLA SPIN3 IGDCC3 DHODH STARD7 ELOF1 CD320 ALDH5A1 NPTXR ERAP2 PYCR1 SEPTIN6 TCEAL4 XPO5 FNDC10 CENPV ARHGAP20 CES4A FSTL1 MGA CFAP44 PPP3CC ENTPD6 NPR2 GALNT18 ATP6V1E1 NPFFR2 WFDC5 RFC4 REEP6 DENND2D PDE3B RGS16 ZNF28 MEX3A ZNF148 METTL21A DPP7 NT5C CWF19L2 NFATC3 ZMYND8 CCBE1 ADD2 PPRC1 UMPS HNRNPF IFI16 TNIP2 TELO2 FANCL RALA NSD2 B3GNT9 CYB561 LRP6 GTF3A COX16 ISLR2 CLSTN3 DR1 STK38 SLC23A3 PJA1 CAMKV TASP1 IGLON5 TBC1D23 ITGBL1 EPX SLC35G2 PLA2G4F CDYL2 DCTN4 UGT8 MEX3D NET1 UNC93B1 GJC1 POGLUT1 ZNF296 GGT5 EMB ST8SIA5 CDK4 SPRY1 GP5 ZNF566 ZNF793 TSC22D2 JADE3 GIMAP2 PTGES MLF2 AARS2 GABRR2 GALNT8 ZNF580 KIAA0825 NSMF STAT6 COPB2 SPATA9 PDYN CASKIN1 MAP4K5 FTCD KLK7 HKDC1 ASB6 DCBLD2 DLGAP3 PHB2 SLC25A17 FAM117B GPATCH2L HPCA CD101 ABCG2 DUSP2 GJA3 ADAMTS3 RBM45 CCR1 ZNF536 PLSCR1 BTBD7 AIMP2 THOC2 CELF5 BNC1 NYAP2 ARL3 TASOR2 MCAM KIF14 SMC3 TRPA1 TFAP2E UBR1 IL15RA SCN2A DNAH7 ALOX15 ARHGAP33 KHDRBS1 ANKRD42 HEMK2 TDRD9 GPR158 PPP1R12C P3H1 MFSD1 YTHDC2 ATG2B PRTN3 DBP KITLG HRK ADGRE2 DLGAP1 DUS3L LCN1 BRD10 TNFSF14 RBM38 BHLHE41 RGCC RSBN1L RANBP2 LRRC49 DDX1 TMEM71 RCOR1 ERLIN1 KRT75 RELT C2orf72 EDNRA DOC2A SPTY2D1 CETP XIRP2 ANGEL1 TTC8 PCDHAC2 CERT1 DDX59 ZNF526 ATOSA SPRED3 ZNF84 LDB1 COL2A1 MTURN ZFYVE27 ZNF697 GAL CCDC93 IPCEF1 ZNF583 CATSPERE RTL9 TMEM185B ANKFY1 NIPAL2 THRA LRCOL1 CCN3 SLC38A7 TRPC1 ZNF616 CLIC6 CNNM1 COMMD8 MTERF1 LBR C2CD2 RNASEH2B BTNL8 PHYKPL ALX1 BTBD17 RHPN1 NECAP2 SNRPD1 RARS2 PDE1B PINX1 CYB5D1 TET2 TRHDE COL7A1 PLCD1 ZNF18 ALG9 SCFD1 JUN PODN MRPS28 STK38L YIPF2 EVI2A NALF2 TMEM236 GALNT1 NOC3L IRF2 KLF11 NCAPD2 NOXRED1 ZNF317 DKC1 PDS5B UTP20 POSTN CERK POMZP3 CEBPZ SYK UVRAG PGM2 SNCAIP PLK5 AGFG1 CRYBG1 LRRC58 SNX33 DHDDS SMPDL3B NDFIP1 IPO7 AMDHD2 HPDL TJP1 GLO1 SOAT1 CTSH ADAMTS10 DPY19L3 NDUFA9 TINAG IGFBP5 NDUFA10 CCNL2 SLC43A3 NR1D1 FJX1 EFNA1 FAM89A LRIG3 RTCA TMEM130 CCDC91 GPR173 MORF4L1 ATRAID ADAP2 HMGA2 CCDC187 RSPRY1 CADPS2 BEGAIN RAB8B MIER2 LTAP1 CLIC2 TTF1 TK2 PLEKHN1 DHX34 MANSC1 ZNF574 ASH2L DTNA PEX6 CHRM1 NOP56 NOP53 ADAMTSL5 REEP4 MYBBP1A NPR3 TMED7 PRKACB GALNT5 ANGPTL4 HK2 CYFIP2 ST13 ZFYVE21 SAMHD1 CD22 BKGD MACO1 TSLIG3A NETO2 HMBS MED28 NHERF2 TPP1 SEMA3D ARMC8 VCAN MSH3 CCN4 SLC10A7 ENO1 GSG1 TADA2B LIN28B TCEA3 MEIS3 EXOG KISS1R SSTR5 DHX9 TNFSF4 NECTIN4 NMI GNAI3 PRDM6 FTL HSBP1L1 GLRX3 CFAP251 GEMIN5 RECQL4 VIT TERT
Column: 41467_2026_73546_MOESM6_ESM.xlsx-Figure_5b-Figure_5b

Genes (943): SESN3 ARV1 RPEL1 CKAP2L SPOCK3 CCDC90B HDDC3 SAFB SLC35D2 STAC2 DFFB MTNAP1 SGCA PIGK AUNIP GOLGA2 PSEN2 SNRNP40 ZNF654 HSD11B2 MPO TBC1D31 VTI1B SWAP70 RGS8 GRM2 ITM2C PDLIM2 RNF40 C1orf105 CLDN4 PATJ NEB DSN1 SDHA NUAK2 SLC7A3 ENTREP1 RNF11 CYP26B1 AZIN1 LRPAP1 NMRK2 SPIRE2 PROB1 PPFIA1 TNIP1 CPSF4 ARL6IP1 EMILIN3 FITM1 CCNA1 ERLEC1 CARNS1 TUBB6 PTGDS SIN3A ZHX1 GNL1 GLT8D2 PLEKHB2 MEOX1 CD36 STARD13 CYS1 CLCNKA SPC24 PTGFR MMADHC COL1A2 ACTR10 ARX MAN2B2 ITGB3BP GPT PEAK3 RNF213 TNNT3 ZNF385A PLAAT5 TRMO RPGR GRIP2 GPR137 DNAJA4 TRPM4 TSNAXIP1 TPX2 GDAP2 NUDT2 CCDC3 DES MCM2 EMP2 AICDA RNF187 SIAE ZBTB34 ZNFX1 MYMX PELI3 ARNT FMNL3 GALNT14 ARPC2 NUP85 LEAP2 KLF5 THAP3 CASP7 ARHGAP6 CEP78 USP18 TSC22D4 PPM1D FKBP1B ARL8B CRACR2B SLC8A3 CELA2B DYNC2H1 PAIP2B DLX5 GABBR1 TCF12 CRIPT ARPC3 GSTM3 SIGLEC1 KDM3A ST6GALNAC4 SECTM1 KREMEN2 GDPD5 CLTB PYROXD1 FRMD8 GPN1 CYP27C1 FUZ AKIRIN2 UBOX5 EPPK1 PABPN1L ANKRD18A DRC4 STPG1 DBNDD1 DZIP3 SCN3B SIK3 SLC38A3 CMTR1 CYP19A1 PCSK7 SNAP23 PLEKHM1 PTRH1 RASGRP4 CALML6 C1orf198 NGDN CDK12 MTMR12 RPA1 CDH17 UBR4 PDCD10 R3HDM2 MARVELD2 MBD4 ALKBH3 IFT52 SLC25A18 P4HA2 PYGO1 ASB3 YWHAG PKDCC CSDC2 SLC41A1 WRAP73 GMPR2 MYH8 MED31 LURAP1L ADAM23 ULBP1 TRAF6 PLEKHD1 SPRN MAPK9 NEK4 RPS6KL1 LRCH3 SESN1 SPATA20 PLPPR1 TNNI2 KIF2A TAMALIN UBA2 RTF2 CENPO MAL PITX2 SHISAL1 RPS6KB1 SRGAP2 PGAP3 C2CD3 MYH7 ABCG1 NAP1L3 LMCD1 IGFBP2 RNF181 RAB1A SLC25A1 MCFD2 RYR1 NECAB3 LGALS12 NMRAL1 DNAAF11 GPC5 APOBEC2 ADSS1 ZDHHC2 SRP54 DNAH3 ANO5 VWA5B2 PLEKHH1 TECPR1 RAD52 LMOD3 CNNM4 DDAH2 PLEKHH2 TMTC2 GPBAR1 TRAM1 FGFR3 ANKRD35 MAPK15 TATDN1 TNNC1 SLC25A14 RASL10A XIRP1 CACNG2 HERPUD2 PSAPL1 UBE2G2 GPRC5C WBP1L PBXIP1 IDI1 WDR31 FAM110A FGL2 PYGM ZNF439 INPPL1 DOCK8 NSD3 ECI1 GATA5 MINAR1 CAB39L H2BC5 TRIM54 PPP2CA SOX12 SGSM3 GCNT1 RUVBL2 HACD1 WDR48 LY96 RMND5A C1QTNF4 SEPTIN4 DBNL F11R NEU4 HCFC1R1 MACROH2A1 CCDC88B STAB2 PCF11 LRSAM1 RWDD1 SNX7 PCARE COG2 SLC22A17 AURKA MAGED1 SELENOM MED23 S100A16 TSPAN13 MAMSTR CEACAM16 LRTM1 SNRNP27 ZWINT VPS4A RTN4IP1 LINGO3 FBXL20 REC8 KY NTAN1 VGLL3 DMTN GJD4 SYNGR3 OAZ2 RANBP3L RORC SPAG8 SCARB2 PPM1B ZNF592 MICOS13 ART3 BRMS1L EFS SYNC TRIM7 UNC119 HSPB6 PLCB1 SHD CASS4 RBCK1 TMED2 ZPR1 ACTA1 IL11 RNF121 NT5DC2 ANKRD10 FDFT1 COQ10A ZDHHC3 ASB10 LATS1 IFNAR1 ADA KCTD16 LONRF2 POMGNT2 CLSPN BSN CBLN3 FAM117A CCIN DAPK3 USP5 CHADL PRSS53 RAG1 SLAIN2 CC2D2A SLC29A2 UBAC2 SAMD8 FAHD2A IVD OSBP HHATL TNS2 TMTC3 ATF2 C1orf167 ILRUN MTERF4 APC2 RARS1 EIF4G3 TNNI1 UGT3A1 CYP27A1 BAHD1 BBS12 PGAM2 CMBL SERINC5 DEDD IFNAR2 AIRE CAV3 TMOD1 DCAF5 GUCY1B1 ADAM22 NUDT22 DCUN1D2 PRPSAP1 HELZ2 OXCT1 SOX13 TMPRSS5 APOL5 ZMAT4 MICU2 PRRT2 ANKRD9 FAXDC2 HAPLN2 BCLAF3 TIMM10B SPINT1 MYBPH TNK2 JPT1 AFF4 IQANK1 SYN2 RAD51 PPP3CB FGF8 MXD3 VCF1 ABHD4 COX6A2 KISS1 METTL2B FGFRL1 RAB26 SIPA1L1 IL18BP SMCO4 MPP1 TRANK1 ATP5PO BSDC1 SCNN1B LBX1 GAL3ST1 SH3GLB2 TNNT1 GOT1 RAB3GAP2 HSPB7 DCAF10 TSSK6 TIPE3 CIB2 PRKACA VIM GID4 STRN4 ALDH3B1 NEGR1 NOTCH2 COL1A1 TAL2 SLC25A48 INAFM2 CEP57L1 GAREM2 DNAJB13 POPDC1 NCKAP5L TSC2 ZNF487 RDH5 HIPK4 FLVCR2 SLC24A1 FHIP2B AQR THRSP TUBG1 DNAJA3 SKAP1 PVALB POU4F1 RARB FAM78A SLN HIF3A ZNG1E KIF2C RNF8 COA3 CRIP2 CAVIN4 BORCS6 KCNJ2 MAPK8IP1 UNC45A MVP ENTPD2 PRR32 APAF1 KCTD17 COL9A3 SERP1 TMEM100 ERBB3 MIER1 SFXN5 CLPTM1 MYCBP TRPT1 NMNAT2 MYO3B RUSC1 IL27RA TLX2 SNX20 P2RX6 AGXT ANAPC13 KIAA2013 PIKFYVE RINL BRINP2 PSME1 DBH AKTIP ENG ALX4 GNPTG LGALS3BP PIGS USF1 TMEM138 PLAT SLC44A2 FLYWCH2 PPP5C MTA1 LSM7 E2F2 RASSF6 OSCP1 MYOG FBXL22 CLDN15 KIF19 SEC24C SLC35B1 ARHGAP27 GAMT ACSBG1 INF2 VPS39 CZIB ARL13B IL34 ATP2A1 KMT5C FZR1 ZYG11B UFD1 EHBP1L1 GAS2L1 SRMS ZBED5 GRAMD2A KCNH6 TP63 PSMD11 IL17B DYNC2I2 TIGD3 SHC1 TPM1 LRP11 TCIRG1 ARMC7 PCDHB1 ARHGEF26 PSEN1 F13A1 MPND SREBF1 TMEM217 DTX2 TTC13 HES6 ORAI1 ANKRD1 LMOD2 RAB22A ZMYM2 TPI1 ZNF844 VASP SPPL2A NKAIN4 NDUFAB1 DACT1 TARS3 KLHL40 CHST6 RETREG3 CREBL2 SLC25A34 PLEKHA4 ZSCAN10 DEPDC5 PACSIN1 C11orf58 TNNC2 HOMER3 TBX18 STUM MRC2 UNC50 TK1 TULP3 HLA-E KCNJ4 STYXL1 RUFY4 KIF24 KNL1 TSPAN3 TCN2 PCBP4 DCUN1D1 SLC15A3 CDCA3 E2F1 WDR5 RACGAP1 SOHLH2 MCU FLNC SLC16A9 DEPDC1B MYO18B KRT40 PRR18 GET1 KDM3B ARSF IQCC ZMIZ2 KLHL5 ZBTB7C VPS28 MAPT SLC1A7 ASTN2 LRRC30 KIF22 RPL30 UBAP1L GAL3ST4 MYH14 PIGV REEP2 UNC5CL ESPNL HOGA1 LCTL SLC7A9 SMPD3 HOXB2 SETD5 FBXO48 PLEKHG3 FAM171A2 SMO IGSF11 ANKRD65 AMIGO2 UBE4A PBLD SUDS3 DCP2 CGGBP1 NBL1 CASTOR2 HEXB SRPK3 FUOM CACNG1 JAKMIP2 HSD3B7 SERPINI1 SLC38A5 C12orf76 CYP46A1 NOD2 ARID5A GRID2IP KRTAP3-2 CIBAR1 TCP11L2 BRD3 SUV39H1 SGCG EAPP EHBP1 SLC6A17 RARRES2 SNRPN HIGD1A SERPINB12 HINT2 LRRC73 INHBE PTTG1 ERCC4 MYO1G C1orf21 SPOP B3GNT5 RIC8A IFIT1 SYNJ1 SLC2A14 CNOT10 CH25H ASB16 FBXL4 PLBD1 LAMA5 OAS3 TRDN NFAT5 MTHFD2 PRKX FXYD2 PHYH PSME2 TBC1D7 RAB5C SYCE1 HSPB3 DIO2 PIK3CA LSP1 PTPN5 MED9 LAD1 TTC9 TDRD7 TOX4 INTS7 CES3 SCD5 ZNF224 SNPH PHLPP2 ZNF44 UBR7 PCSK5 SYT11 TSPAN33 TCTN1 IDH2 MYL11 TP53I13 KLHL42 INHBA CBL TRIM63 RHBDF1 INAVA TNFRSF10D SYCP2 JPH3 N4BP2L1 BABAM2 B3GNT2 C19orf47 CHRNB1 UNC45B TBCEL CCDC50 BCAM SELENOW ATP6V1C2 CNN2 ZSWIM4 ZNG1B DNAJC1 RTKN ADGRV1 SLC18A1 LYPD5 GALK1 CEP89 SYAP1 TAPT1 SMPX TRAPPC2 C4orf54 TMEM50A TNFSF13B TLCD4 PTBP2 TPM3 HDAC3 ATP6AP2 PLCG1 CPLANE1 LANCL1 ATP2C1 TIFA ROCK1 CCM2L CNIH2 MYH3 CORO6 NLRC5 STAM2 SLC12A6 ZNF436 ENTPD8 EHHADH SF3A2 TNFRSF19 MRPL37 FCHO1 TMEM8B FOXO6 SLC17A7 CCDC188 RMDN3 ZMAT5 ABCC9 NBR1 FBXO38 KRT39 BRD7 PLAC9 TRAF4 PARP14 NPEPPS UVSSA ANKRD17 FASTKD5 RABGAP1 LAMP2 FNDC5 TCF7 GADD45GIP1 FAM174A MALT1 ATG13 ARHGAP9 TMEM37 NAPRT TRIM45 LIMK1 PRELID2 FRAS1 VAMP3 ACER2 ANKRD6 ZNF155 STAT5A ACTR3B SLC51B ITGB8 RNF10 FXR1 TP53I11 LCA5L MYOM1 GADL1 DTYMK TANK CCAR2 ITSN2 GNB3 FOLR1 COL6A3 ENDOD1 AJUBA PVALEF AQP1 IGFBP6 EHD4 WNT9B KCNG4 REPS2 TJP3 RAB3D SATB1 RAD21 MNAT1 SLCO4C1 TBCC ABAT AGT NRDE2 DNER IQGAP3 APOOL ATXN10 DYRK1B PCBD2 BRCA2 SPX NOS1AP GATM SHCBP1 ATP8B1 TBC1D10B SPTLC1 ATAT1 SEC11A NCOA4 CKM SDCBP TEP1 LIMK2 STAG3 UTS2R KIF7 POLQ RIPK1 EBAG9 BICDL2 HSBP1 XRCC4 PLA2G4D RNF7 EXPH5 CPEB3 PCTP KATNBL1 DMC1 SLC25A16 DSTYK KRTAP2-3 TPM2 PIN1 CAPN3 KCNF1
Column: 41467_2026_73546_MOESM6_ESM.xlsx-Figure_5b-Unnamed_18

Genes (789): EPN2 LIMK1 YLPM1 DNAJC18 REPS2 SMPX FGFBP1 CAND2 PKNOX1 VPS45 TLE1 CHPT1 MLPH PARP6 SPTLC1 RPL36 CSTPP1 COQ6 IFI27L1 NEIL2 COG5 ERBB2 MCM10 SRL TADA2B NDP FNDC5 JPT1 NTN4 THSD7B ASB16 SERPINB6 CYP19A1 PPP2R1A NTN1 FAHD2A TMEM62 RTL9 HES6 NOS1AP SMYD1 SNX27 KLHDC8B IRAG2 PLD4 TMEM232 SLC16A2 TNFRSF18 SELENOW MYH3 ICA1 CLDN15 AGFG1 BIK P2RX6 CLDN5 FCRLA ATXN7L1 GKAP1 SHMT2 TKFC RFTN2 KRTAP3-2 CD99L2 SLC35E1 SKOR1 TPM3 CDH5 FCHO1 ASAP3 ST6GALNAC4 ONECUT2 TST TNFAIP1 OPA3 SHROOM1 POU4F1 RIC8B MYBPH UMAD1 MAP3K11 DMPK SHROOM2 RPS4X RNF186 XDH OGFRL1 RGL1 STYXL2 RNF187 SERINC2 LIPC FAXDC2 AP1M1 UBOX5 DCN CERS1 BBOX1 PAK3 CEP68 PGBD5 REC8 PLEKHH3 UBTD1 NOTCH2 PCBD1 RBM27 THAP12 SLC25A34 RDH16 MARCHF1 MADCAM1 SLC35D2 INTU ADRA1B NISCH KRT80 SNRNP40 PTGR3 DAPK1 RGS17 NPPA ZNF668 PTK7 ABI3BP NCK2 KIF6 LMOD3 CMTR1 TMCC2 AVPI1 GABBR1 PML POLR2E SLC14A1 IST1 NSMCE1 GAB2 SYTL3 TMEM86A FBXO27 CREBBP FOXP4 ZNF106 CNTD1 TSC2 FMO1 ENG CTRB1 PLEKHA4 DENND4B THRSP FGL2 DMKN MTMR12 DNAJB13 RGL4 KRTAP3-3 CEP128 ZSCAN2 THSD4 ANKDD1A PRSS27 MOBP KIF1B KIAA0753 RAPGEF5 ATP2B4 GRAMD2B SH3TC2 NUDT22 WT1 MYO1D MCAT EIF4E3 CREG1 IGF1 SPAG7 PPIE TMOD3 CCDC9B KLHL38 MGAT5 SHD MOB1B PRELID1 PCCA PDIA5 AP4S1 SIM2 HIGD1A FMNL3 IKBKB SPAG8 GARS1 RAB15 TAPT1 DELE1 ATP6V1G2 PNMA8A ECRG4 SAMD12 KLHL41 CBX5 SYT1 ALS2CL TCAF1 THAP4 KIF13B SHROOM3 KIF17 FRAS1 ATP6V1H RAB11FIP2 CAVIN4 TAS1R1 UBASH3B PDIA6 CAV3 KPRP RHOQ SETD7 APOOL MYOCD TMEM94 MFSD2B PDCL2 RBM24 GALNT11 AKIP1 SLC26A6 AGMO SPACDR ARPC5L SLC8A1 SOX13 KDELR2 CCDC69 NINJ2 ISLR CCDC157 ACTA1 MAN1B1 ZBTB43 ZNF76 IFNAR2 RCHY1 KCNK15 CYP27C1 RAG1 LCN2 MAP4K2 HABP4 BCKDK RTKN ACP3 HNF4A RPLP0 SHF CDK2AP1 CDH18 PLAC9 E2F3 UNC45B CD81 SLC16A4 PRDX1 LHFPL6 DDX27 NT5DC2 PSEN2 OTUB2 RCN1 DLG5 TMEM74 IGSF10 PCDH17 SLC38A5 CASKIN2 AAMP DTX3 EHD4 POFUT2 BCL2L1 RTCB NDRG3 FBXL20 OAZ2 WDR5 MTOR FAM124B HSBP1 HRC PSG1 AKAP6 B4GALNT1 CDH17 CHI3L2 SLC9B1 MLIP FAM151A SHMT1 FAF2 ANXA9 KIF21B TM4SF1 ARMS2 EFHD2 KRT16 ELAPOR1 ATP8B1 CCL24 NR2C2 TNNT2 PSMD11 UBQLN2 DPT UNC80 ACAN FLNC MYOZ2 TPM2 NPEPPS SPAG5 FILIP1 CLPTM1 PBXIP1 ARMC9 KCNQ4 SEPTIN4 GADL1 LYSMD4 SLC2A14 DMBX1 SLC51B DRC4 FITM1 DMC1 MTERF4 FEZ1 GUSB WRNIP1 TUBB6 SVBP EPB41L2 EGF RASSF9 BLTP2 KIAA1328 BPHL ZNF652 C19orf47 INHBE UCP2 RAB3GAP2 TMEFF2 NEGR1 PTBP2 SHLD1 DFFB PLA2G15 SIDT1 CERS2 ELAVL1 HMCES NUFIP1 CCDC136 CTNNA2 STN1 LHX6 SOHLH2 RRAD TCN2 EPB41L5 KIAA2012 GMIP DYRK1B RPS6KA1 DSN1 MAP1LC3C AVEN ATP2A1 ELMO2 TCF12 RRP8 ABLIM3 NCKAP5 EMP2 SORCS1 AUH EDNRB EFR3B ZMYM1 DERA LAMB4 COX7A2L COX6A2 ACER2 PDPK1 MAPK8 PDLIM3 RBKS PITPNB GRK4 NRAP PIBF1 MCHR1 TMEM109 MARCHF8 SUMF2 LIMCH1 CCDC93 LITAF DOK2 PRPH SYCE1L FRMPD4 CFDP1 MYZAP CHKA SMYD2 INHBA CADM4 GATM MMD LAMC3 PDZK1 CDC16 PAXIP1 GDA TRIM55 NUDT2 CHRNA1 KLHL4 ABL2 ATOSB LRSAM1 MYL6 HS3ST2 LRRC75B SLC41A1 USP35 LRRC8A TBX15 VWDE STYXL1 CD163 PSG6 CSNK2A2 BANK1 TNFSF13B KMT2D PFKFB2 GNG12 CRYAB RPS24 PTPN23 EMP3 XPNPEP1 ACOX1 ZBP1 ALKBH5 TRIM62 EXOSC7 MMP24 CABLES1 RPS15A CDH7 MYOZ3 RNF122 GAREM2 GNPTAB RPL35 CELA3A TLR4 MACROH2A2 ETV6 KRT40 SCD5 ANKDD1B TRANK1 ELF5 STAC AGBL1 SETBP1 IL11 ANKRD65 GMPR ARFGEF1 PLEKHD1 ELMOD3 MGAM ARHGAP1 WBP1L SNX1 SH3BGRL IGSF23 DIO2 BSPRY TRPM4 SUN1 ANKS3 CCNY ZRANB1 LMOD2 GRID2 TTC23 CSGALNACT2 PTGER3 TP53I13 UVSSA SUFU THPO COLQ TOR3A NIPAL4 PHF20L1 CELSR2 GFAP POLD3 RDH5 S1PR3 NELFCD NSD3 NEB FGFR1 SYNGR1 FOLR1 CDK16 SACK1E RAMP2 SRI TNNT1 SEC24C ALDH3A2 CATSPER3 PAMR1 CCDC34 POLL C12orf76 AJUBA PDE6D TTN TNNC1 MYMX RIMS4 TMEM138 IL6 ARMC6 TRPT1 CAPZB FLVCR2 YPEL2 ACTR1A DCTN4 EIF4G3 TMEM63A RTKN2 VAMP5 SPRING1 TRAPPC2 TSPAN15 THOC1 SERPINE2 PFN1 ACSL1 PIGV NR3C2 TSC22D1 MFSD2A IL4R UPF1 BCAM FAM167B MSANTD1 RELL1 CBLB NOP16 GPRC5B EXOC7 MAGED1 AKAP7 RTN2 YARS1 RACGAP1 GPR107 TMEM106A KMT2C CRACR2A LTBP2 SLC37A2 TLR5 PVALB TSLIG1 LCE3A RNF217 CROCC2 TNNI1 FAM110B TRIM44 CCNJL OBSL1 TIPE3 SLC13A3 THSD7A ARHGEF26 SYNJ1 SLC22A14 KRT8 H6PD RUVBL1 ZNF500 ASB10 TMED10 CEACAM16 CDR2L PLIN4 OARD1 NOS3 SPX PRKAR2A MSRB1 PGCKA1 PYROXD2 LANCL1 SHCBP1 ZNF691 KRTAP1-5 LY96 SLC26A4 TCTN1 CAP2 TMEM164 GUCY1A2 LIPG FNIP2 MROH8 ANKRD52 TAGLN3 SCMH1 PPFIA1 STAG3 RERG GABRA3 MICAL1 ADGRA3 CHRNB1 SNAI1 KAT6B CCDC28B HADH CASS4 FGF7 FGF13 SLC15A3 KATNAL2 RGR PSG11 FBXL22 HSPBAP1 FLYWCH2 BRD3OS LNP1 ALX3 NPNT ADAM22 RAB39A C20orf96 SAP30L SLC44A2 STK3 PHYH ARHGAP31 MAT1A GCNT4 ALDH1A1 SDCBP GYPC SCNN1A NADSYN1 CDAN1 STAC3 CAMK2D EEF1AKMT1 TSPAN3 DHCR7 EPS8 HAPLN2 TGM5 VGLL2 PKDCC XIRP2 KRTAP1-1 EIF2AK1 ANKRD35 PROB1 ZNF138 RINL LDHD COL4A5 CDK9 ECHS1 CCAR2 TGM7 MARF1 BPIFB3 TRPC5OS ARLN CEND1 APEX2 CTRC PCBP4 DNHD1 DGKD ZBTB40 SFXN2 SERPINB12 MEIS2 CORO1B FCRL6 SMYD5 LYG1 IQGAP3 PLEKHM1 CNTN4 E2F8 MYRIP LURAP1L MYL5 CDON LCP1 COL5A2 NCAPH SPOCK3 MATN2 DNAAF9 AACS TEX47 ENDOD1 PGAM2 AFF2 SH3GL3 TDRD7 RBM33 FLII EFCAB8 MYBPC2 DIP2B TPX2 EIF4E2 ZIK1 DDO ACTN2 KRTAP4-1 TPPP3 PLPPR5 NCOA1 SPIN4 HES2 TMEM254 ZBTB18 TLN1 BBLN TUFT1 EVA1C LRRC53 TULP3 TMTC2 MAMDC2 IL18BP TIMM9 AGT DNTT MORN3 DUSP18 PGPEP1 GABRB3 CD34 DRP2 CORIN FHL1 TRAIP C1orf105 ZNF622 ELOVL6 MIS18BP1 MAP1A EIF2AK4 EPHA3
Column: 41467_2026_73546_MOESM6_ESM.xlsx-Figure_S8B-Unnamed_13

Paper: PMC13396186
